Gene lists read by software from the paper's tables and supplementary files (Rummagene). Names were converted to human gene symbols, whatever the organism studied; row order is not kept.

Genes (493): CAMK1D, PALLD, BCL2, ABCA9, MYO1E, CES2, POSTN, COX11, CACNA2D3, LDB2, JADE1, PELI2, ADARB1, TNFSF18, CALB2, PLAU, NRP2, SLC16A4, CDH13, HMOX1, USP13, CMKLR1, COL15A1, MT1B, PTHLH, COL3A1, MAB21L1, F2RL2, INHBB, SERPINE2, BMP6, KRTAP1-1, PSAT1, AUTS2, MAP3K5, RAB27B, OPN3, TLK1, PTGFR, ANKRD35, GCNT1, LSAMP, VIT, CTSC, XPOT, PTK2B, FER1L6, ARRDC2, ADAMTS6, TIMP3, ABCA8, CARS1, STAC, HACD4, EPRS1, SLC3A2, RPS6KA2, NARS1, IFI44L, APOD, LIPH, MOXD1, KCNIP3, TMTC1, COX8A, COPS8, COL11A1, FOXC2, FOXO3, PCK2, GLUL, COL8A1, NEGR1, ELK3, HIPK2, LRRC8B, GOT1, INS, LIX1L, SP110, FBN2, MT1G, HSPA13, HAS2, ARL4C, NR1D2, MEST, EPS8, TGFBR2, ADAM12, FMO3, CLSPN, LDLR, BCAT1, MFAP4, NRG1, DUSP5, KLHL5, AKAP6, BDKRB2, CHAC1, KCND3, DCLK2, EYA4, IRAK3, UGCG, CDH6, CPPED1, IL12RB2, RANBP3L, NGF, PIEZO2, SOX4, TM4SF20, ANKRD1, ITIH5, CLDN1, SULF2, PYROXD1, PLK2, MT1M, PSPH, PRKG1, TRPA1, SAA1, FLT1, ADRA1D, AKR1C1, AGA, ALDH3A2, VLDLR, GPM6B, EXOSC6, SPTLC3, WSCD1, TNFAIP6, CEP20, RASSF2, KRTAP1-5, PSG1, SH3PXD2B, LOXL2, NUPR1, DNAJB4, STC1, RDH10, TIGD2, TCEA1, PGM2L1, SEL1L3, RALGPS2, TRIB3, KLF9, MYPN, ABHD2, PLA2G4A, PRICKLE2, SLC7A11, H4C8, EPAS1, MLKL, RNF157, CPM, HIP1, ENPP2, CD44, P4HA1, HSPA4L, ME1, SEMA3A, APOL6, ITGA11, CCN4, NR3C1, FBXO32, EXT1, PDCD1LG2, ZFP36, TGFBI, ALDH1L2, NALF1, KIF11, STARD4, AOX1, FLVCR2, GREM2, EPHB2, PTER, CRISPLD2, ITGA10, HSPA5, KIT, NR4A3, CIART, NCKAP5, LAYN, MKNK2, IFRD1, RNF41, SPRY1, ALPK2, MOCOS, FAIM2, TMEM267, IL20RB, USP53, TALDO1, PAPPA2, GRIA3, EIF1B, SAMD5, GADD45B, SORT1, IFI30, PER1, HSPA9, NEDD4L, ANO3, ADH1C, IGFBP5, LONP1, SLC7A5, FSTL3, SLC7A1, COMP, GPX3, CPE, SH3D19, ATF4, SLC2A1, SLIT2, CADM1, PLXNA2, SLC44A1, NCOA3, NDNF, NFIA, APOB, ITGA8, GUCY1A2, PER3, DPT, ANLN, PTGS2, PRNP, MSTN, LIF, LEPR, ZNF106, ZFP36L2, UCHL1, SLC1A1, CORIN, DDIT4, MTHFD2, PRSS12, CBS, LRRC15, FOXD1, ZHX3, SQOR, QSOX1, ANGPTL4, HMGA2, EPHA4, RGMB, SLC31A1, ANKRD29, ASNS, FAT1, VASN, TARS3, BTG2, P3H1, SLC1A4, ADAMTS5, TENT5A, TRIM16, SERPINH1, ANGPTL2, TANC2, RGS17, NFXL1, LARS1, INMT, AARS1, TSPAN5, PAPPA, ARHGAP18, BGN, SSH2, IARS1, RAB32, SLFN5, DRAM1, BMERB1, GALM, LRP12, YARS1, SLITRK6, DSP, TUBE1, INSC, B3GNT5, RASD1, IGFBP2, SH2D4A, ITGA5, CNTNAP1, PMAIP1, FBLN1, LTBP1, FMNL2, PIERCE2, ZBTB16, UGGT2, DHRS3, TMEM150C, ALPL, CFH, EIF2S2, PGD, LHX8, CTH, HYOU1, FAM107A, ADH1B, MT1E, XBP1, PIP, COLEC12, OLFML2A, GPHRA, KCTD16, BDKRB1, PDE7B, SAMHD1, NFIL3, SLC14A1, PHGDH, TGFB2, TLR3, ABCA13, NINJ1, SYT11, GTPBP2, DIO2, CHEK1, LPCAT3, ENTPD1, AVPI1, PCDH9, CTSK, SPON1, CENPI, MKX, HMCN1, COL10A1, GTF2A1L, CXCL12, EMP2, SIPA1L2, P4HA2, BLTP3A, PRKD1, PDE1C, MTHFD1L, TIMP4, FRZB, ZNF419, TARS1, ANGPTL5, TNFRSF19, E2F5, NOTCH2, TMT1A, GPHRB, PHKA1, PIK3R1, SLC22A15, DOK6, SNED1, PMP22, SESN2, ADAMTS2, TP53, ZNF521, SEMA3D, MSMO1, EDA2R, DTNA, KCTD15, TNFRSF10B, ADAMTS3, C18orf54, TRPC4, OSR2, DIAPH1, IL1R1, EPGN, PRUNE2, CSTA, GPC6, PROS1, AIMP2, ANKH, XAF1, ABCA6, SLC38A1, SERPING1, VEGFA, VCAM1, IRS2, PTGER2, KREMEN1, SLC47A1, NEXN, RPS5, MSC, LARP6, GPSM2, PRR5L, STXBP5, FRAS1, CYFIP2, SLC6A9, DDIT3, ARHGEF2, CABCOCO1, MT1X, RGS4, TPX2, MKI67, ISM1, EIF5, NOVA1, SCN9A, ZNF773, RSL24D1, SMIM10, WARS1, ELFN1, HERPUD1, SLC1A5, FKBP5, ADH1A, ALDH1A3, ERCC6, ESCO2, SEC14L2, RORB, JADE2, MAOA, AKAP13, CDH2, UNC5B, GRPEL2, ANPEP, DIAPH2, ARHGAP42, NT5DC3, C5AR2, LPCAT2, WNT5A, TMEM100, ULBP1, OGN, ALCAM, MMP19, TNFAIP3, ALDH2, GDF15, NGRN, FST, AJUBA, PTGER4, SHMT2, NAV2, SHC3, CEBPG, TRNP1, FLRT2, NIBAN1, APOL2, E2F7, CD14, GALNT16, FAM171B, STXBP4, DUSP1, SYTL2, PUS7L, PTK7
Column: 12967_2022_3775_MOESM3_ESM.docx-0-Gene_Symbol
Caption: after osteogenic induction, including 219 upregulated and 280 downregulated (Fig. 1F, G, Additional file **3**)  Additional file 3: Table S3. The differentially expressed mRNAs in PDLSCs after osteogenic induction

Genes (9): VLDLR, ASNS, SLC7A5, PSAT1, CORIN, PIP, FKBP5, APOD, ATF4
Column: 12967_2022_3775_MOESM1_ESM.docx-0-Target_Gene
Caption: used as the control (siNC group). The siRNA primers are shown in Additional file **1**  Additional file 1: Table S1. The sequences of siRNAs

Genes (14): PSAT1, VLDLR, TNFSF18, SLC7A5, GAPDH, STC1, VCAM1, PIP, FKBP5, APOD, ASNS, RUNX2, CORIN, ATF4
Column: 12967_2022_3775_MOESM2_ESM.docx-0-Gene
Caption: qPCR Master Mix (Vazyme), and the changes in gene expression were calculated by the **2**  Additional file 2: Table S2. The sequences of primers utilized for qRT-PCR

Genes (11): VLDLR, DDIT3, GLUL, IARS1, RNF41, SHMT2, ATF4, YARS1, MTHFD2, AKAP6, TCEA1
Column: 12967_2022_3775_MOESM6_ESM.docx-0-Gene_2
Caption: the microarray assay and screened 11 genes had coexpression relationships with PSAT1 (Additional file **6**)  Additional file 6: Table S3. Differentially expressed genes in PDLSCs that have co-expression relationships with PSAT1

Paper: PMC9893676
